Source: Rummagene, which extracts columns of genes from supplementary tables. Genes are given as human symbols even where the study used another organism, and not in the table's order.

Genes (8): ABL1, ACACA, ATF3, CDK1, FOXO1, JUNB, NPHS2, WT1
Column: mmr-20-03-2245.nxml--Hub_genes
Caption: were obtained for CDK1, NPHS2, JUNB, ATF3, WT1, FOXO1 and ABL1 (Fig. 13 and **Table III**)  AUC ROC values of different hub genes in patients with chronic kidney diseaseACACACDK1NPHS2JUNBATF3WT1FOXO1ABL1Combined

Paper: PMC6691232
